Paper: PMC5929530
Gene lists read by software from the paper's tables and supplementary files (Rummagene). Names were converted to human gene symbols, whatever the organism studied; row order is not kept.

Column: pone.0188911.s001.docx-0-Gene
Caption: most associated genes in each of the analyses are presented in Tables A-D in **S1 File**  5FU_Supporting_Info.docx.(DOCX)  Click here for additional data file
Genes (9): BIVM, CDH24, FMO5, GLI2, MYH6, NEK10, TAX1BP1, ULK4, USP54

Column: pone.0188911.s001.docx-1-Gene
Caption: most associated genes in each of the analyses are presented in Tables A-D in **S1 File**  5FU_Supporting_Info.docx.(DOCX)  Click here for additional data file
Genes (10): ARHGAP17, CHRNE, DLK2, KIAA1217, MOXD1, PAM, PRKCQ, RNF152, SLC46A2, TAX1BP1

Column: pone.0188911.s001.docx-2-Gene
Caption: most associated genes in each of the analyses are presented in Tables A-D in **S1 File**  5FU_Supporting_Info.docx.(DOCX)  Click here for additional data file
Genes (9): DCAF4, KLHDC2, MAN2B2, MOCS2, PITPNM3, PMPCA, PSEN1, SETD2, SLC28A2

Column: pone.0188911.s001.docx-3-Gene
Caption: most associated genes in each of the analyses are presented in Tables A-D in **S1 File**  5FU_Supporting_Info.docx.(DOCX)  Click here for additional data file
Genes (9): AGT, AP1G2, FDPS, ISLR2, LCN1, LPIN1, PITPNM3, SEMA4A, TMEM67
